Paper: PMC7500331
Source: Rummagene, which extracts columns of genes from supplementary tables. Genes are given as human symbols even where the study used another organism, and not in the table's order.

Column: NIHMS1038074-supplement-Suppl.xls-TableS1-Unnamed_6
Genes (111): MSH4, SPINT2, PARVG, DBN1, AVL9, C12orf42, VPS9D1, PARPBP, TTLL3, KIF20B, OPTC, RABGGTB, ROCK2, GSTT1, EVC2, DDT, TADA2B, COL11A2, SLC35B4, MLST8, PLA2G2D, MPHOSPH8, ARPC4, SIPA1L3, GSTO2, TNFRSF10C, CLCN7, GOLIM4, CIB2, SLC66A3, CABIN1, ADCY5, GSTT2, MUL1, OGG1, CCDC167, ZZZ3, AP3M1, PHYH, OXTR, SLX4IP, UGT1A6, HSD17B8, KCNK5, SLC2A11, SEMA3A, MCAT, RAB11FIP2, ENTPD4, HSPBAP1, SFR1, ZMYM2, R3HCC1, SFXN2, MAN1A2, ENAH, RNF5, THUMPD3, RFX6, CHRNB4, REN, PGM5, GPSM3, PEA15, DNTTIP2, KIAA0232, FAM43B, VCL, OSBPL3, PIP5K1B, PTGS2, KIF27, E4F1, MIF, NOL10, HLA-DQB2, CAMK1D, ABRAXAS1, RBM24, DOK2, KCNH2, TPM1, SPG7, MTA3, PLAU, EIF4E3, BCKDHB, TEX30, IGF1, CNTN3, STN1, SNW1, PLA2G4A, MAPDA, IFIT5, RASGRF1, TAF3, ZBBX, CHMP1A, MDM4, PRSS22, SEC31A, FANCA, RNF8, C19orf33, CLYBL, FAM204A, B3GALT4, ZNF420, SLCO5A1, NOS3

Column: nihms-1038074.nxml--Gene
Caption: Figure 2, and the characteristics of the top 10 association loci are summarized in **Table 2**  Top 10 GWAS Loci associated with α-SMA expression and total collagen contentα-SMA expressionBAZ1ANOL10IL2RAAK311291BC037970HTR7ST6GALNAC3TUBB3NUAK1AOAHTotal collagen contentFAM46ALDB2ZWINTBCAR3TPTE2EMX2CNTN3ATXN1EFNA5COL11A2
Genes (18): ST6GALNAC3, BAZ1A, EFNA5, TENT5A, TUBB3, NOL10, TPTE2, AOAH, EMX2, CNTN3, IL2RA, BCAR3, ZWINT, ATXN1, LDB2, HTR7, NUAK1, COL11A2
